Paper: PMC12465009
Source: Rummagene, which extracts columns of genes from supplementary tables. Genes are given as human symbols even where the study used another organism, and not in the table's order.

Column: JEV2-14-e70170-s001.docx-0-Gene
Genes (6): ACTB, FTH1, SLC11A2, SLC39A14, SLC40A1, TFRC
